Source: Rummagene, which extracts columns of genes from supplementary tables. Genes are given as human symbols even where the study used another organism, and not in the table's order.

Genes (11): ATF4 ATF6 DNAJB11 EDEM1 EIF2S1 HSP90B1 MBTPS1 MBTPS2 PDIA4 SEL1L XBP1
Column: v1.xml-Table_9-Interference_Target

Paper: PMC13605750
